Paper: PMC9572071
Gene lists read by software from the paper's tables and supplementary files (Rummagene). Names were converted to human gene symbols, whatever the organism studied; row order is not kept.

Column: molecules-27-06640.nxml--Protein
Caption: comorbidities is discussed below. The physicochemical properties of selected S100 proteins are shown in **Table A1**  Chemical and physical properties of selected S100 proteins computed using ProtParam [259] and Prot pi tools [277] including molecular weight, theoretical pI, atomic composition, instability index, aliphatic index, net charge at pH 7.4, and grand average of hydropathicity (GRAVY)S100A4S100A7S100A8S100A9S100A12S100B
Genes (6): S100A7 S100A8 S100A9 S100B S100A12 S100A4
